Paper: PMC5046091
Source: Rummagene, which extracts columns of genes from supplementary tables. Genes are given as human symbols even where the study used another organism, and not in the table's order.

Column: srep34512.nxml--TF
Caption: TransmiR25, an experimentally supported TF-miRNA regulatory relationship database, we identified 12 validated TF-miRNA interactions (**Table 3**)  Transcription factor and microRNA regulation pairs found using TransmiRE2F1EGR1ESR1LIN28ALIN28BSRSF1TLR2
Genes (7): E2F1, LIN28A, LIN28B, EGR1, SRSF1, TLR2, ESR1
